Paper: PMC11871282 (part 13 of 14)
Source: Rummagene, which extracts columns of genes from supplementary tables. Genes are given as human symbols even where the study used another organism, and not in the table's order.

Column: 12672_2025_1989_MOESM2_ESM.xlsx-downregulated_RNAseq-GSE200427
Genes (1689): AK5, ST3GAL3, GUCA2B, PITPNM3, PCK1, SALL2, COL21A1, APOBEC3D, CABP5, C1orf210, SULT1A2, WDR1, CD1E, PGM5, FAM135B, B3GNT7, SCUBE1, FOLR2, SLC26A3, TRPM6, IGSF10, GPR15LG, ITM2C, MT1G, C1QL1, USP2, CADM3, CLCNKA, HMGCLL1, ANKRD65, INSL5, RYR3, ITPKA, ENTREP2, LINGO3, ENPP2, DNALI1, ADRA2C, ADCY2, ARSA, RDH5, ROBO3, GREM2, UBAC1, UGDH, KLHDC8B, HLA-DPA1, TFDP1, MPEG1, UGT2A3, PRIMA1, LRRC4B, MIEF2, HOXD11, CMKLR1, FCMR, RIMBP2, RHOU, B2M, AGTR1, CD8A, COX6C, ANKRD29, PLIN1, COX14, GRIK5, ADH5, MAB21L2, RPL36AL, SMIM22, EPN3, ATP5MC3, ADH1A, CCDC107, MAP7D1, CLEC4F, NCF4, RBFOX3, ACVRL1, C16orf89, RGS9, DNAI4, DNAJB5, EML1, MYH11, B3GALT4, EDA, COX7C, NLRP2, NAP1L2, ADAMTSL3, CA7, TENT5C, KRT19, CADM1, GGT1, ABCD1, ACSBG1, PDE6A, SOWAHA, COL19A1, WNT6, BEX1, AFF3, ACSM3, KLHL22, ITIH4, NPTX1, KCNMB1, COL9A2, NLGN4X, RASGRP2, LRRC7, TMBIM4, R3HCC1, UGT1A3, MT1F, GPR34, LMX1A, SCNN1G, TUB, ELOVL4, NEFM, TCEAL3, MYL6B, RETREG1, NEFL, ADD2, PEX26, AVPR1B, CCDC9B, C1QC, STOML1, PARM1, SPOP, GDF10, FAM228B, SQOR, ADI1, CLGN, PTPRH, CFP, LGALS2, GFRA2, BTC, AMIGO1, MAOB, SULT1A1, NCF1, CPED1, CPNE8, ARV1, FGL2, CYSTM1, ARHGEF25, FUCA1, HHLA2, ERLN, NAA38, CYB5A, FBXO32, CCDC69, RHOC, COX4I1, HINT2, DMTN, PRAC2, PHGR1, TPM2, CCDC13, FAM161B, HPCA, NUCB2, NUDT6, UCHL1, CNTN2, ADAMTSL4, CHCHD10, CMA1, NME4, ZNF229, NLGN3, MMRN1, ADRB2, CAP2, SNN, HERPUD1, RGS10, MT2A, SLC25A18, BEX4, TCTA, DYNC1I1, MPI, PCSK6, GBA3, C1QTNF2, GAS7, BHMT2, GNAO1, CREB3, PSMC5, ELF1, SEMA6D, EVL, CLCA4, CCL28, TP53INP2, TADA3, WDR86, MMP28, CLU, FAM181B, SOD3, AP4S1, NUPR2, CXCL12, DMGDH, ENHO, AMY2B, SLC37A2, ACADS, RSPO2, MCRIP1, MXD4, MAPT, ATP6V0D1, KCNIP4, GFER, MAN1C1, SCN11A, LIFR, SHE, PDE3A, CA12, ST6GALNAC6, MAMDC2, DMD, PER1, PDK2, SMIM33, AOC1, PTH1R, KLKB1, CACNA1I, KCNMA1, DCHS2, LHFPL4, JPH4, TMEM129, ZNF580, ACADVL, PRDX6, SYNE3, C1QB, CFHR1, SLC25A20, TNFSF12, AIFM3, DEMA1, SMTN, ANO7, CCL11, CBLN2, CACNA2D2, EEF1A2, ADCYAP1R1, TSPAN11, MTARC2, SLC41A2, ID2, MS4A12, MYH15, NR3C2, CRADD, ADA2, INSC, LOC114841035, DDTL, TCEAL2, ELAVL4, UGT1A5, SERTAD4, ASTN2, CCL13, ABCA8, MPC1, PPP1R3C, IL1R2, GHR, NPAS4, DGCR6L, CIB2, F13A1, IGF1, PDE4C, GNA11, PRADC1, EAF2, TSPAN3, LDB3, ZNF853, FLT3LG, HADHB, GUCA2A, PLAC9, UGT1A7, EFNA5, CA1, RASSF3, COX7A2, CPT1A, SLC25A6, EMC7, PXMP2, FBXO25, NAALADL1, BMP3, FAM107A, PTGDR2, RILP, DPM3, LHPP, ROR1, CRYAB, BCAS1, TMEM35A, BTNL3, OLFML1, SMPD1, ADAM33, IL3RA, PDZK1, GALNT16, EPHX2, SLC51B, SH3KBP1, GPER1, ADGRB3, CCR10, SIGLEC6, AQP8, KCNA5, PTPRCAP, KCNK2, SAMD14, SUSD4, KLHDC7A, CLCA1, DDT, SDC3, DHRS4, CSRP1, NPY4R, ITGA7, FBXL15, ZBTB7C, TIFAB, SLFN13, MS4A4E, MT1E, PDZRN4, CLDN5, HMX3, HLA-DQB2, LYVE1, SMIM5, SLCO2A1, VAT1L, OSR1, TPSB2, BCAT2, CNRIP1, KIF1A, PRKAA2, GAP43, SCN2B, DES, FAM229A, DHRS11, NDUFB2, AGFG2, CD48, RETNLB, ZER1, FRAT1, CLDN23, PRKAG2, UQCR11, BLVRB, PROM2, SLC15A1, BAD, NRG2, TMEM82, ACTG2, CASKIN2, FRMD3, HSD3B2, RGMA, SUCLG2, CCDC32, PRRT1B, ATP5F1A, APOBEC3C, TLE5, SLC25A34, MRGPRF, HLA-DRB1, NDUFB1, CD163L1, HAND2, PBXIP1, TENT5A, SCN1B, UQCR10, LONRF2, TMEM54, ATP2B4, SERF2, NDUFB9, BEST4, RXRG, RETSAT, SNCB, VIT, GIPR, MALL, FST, TMEM8B, SGSM1, CD302, LOC100286986, CCL14, C22orf23, LOC728392, P2RY14, WNT5B, AP3B2, IGSF9B, KLF15, C8orf88, ATP5ME, MRFAP1, EVI5L, NAT1, TMEM61, ENTPD3, SLC26A4, SLC35F1, ADAMDEC1, MRPL27, ANGPTL1, MGAT4C, CTSS, SUN2, SNPH, THRB, PYGM, EID1, PGCKA1, CA2, RBM24, LETM1, HSD11B2, DPYD, HIGD1A, PRKACA, PDE9A, LPCAT4, PTPRD, DNASE1L3, C2orf72, TAF10, MYLK, LYRM9, GNAL, RERG, PHOX2B, SNAP91, MGST2, PDK4, FAXDC2, SEMA3G, MS4A6A, CFL2, SLC1A1, ADGRG7, IL17RC, ROR2, H1-10, SH3GL2, IL18, WFDC2, ACAT1, NCS1, ATP2A3, GYPC, SLC15A3, ASB2, IDH3A, LGALS9C, PRKG2, FABP4, SPACA9, APOBEC3B, IFT27, PADI2, SRPX, RNASE1, CAMK2A, MYO3A, SLC35A4, ARHGAP20, SIGLEC1, LRRN4CL, RAMP1, DERL3, TBC1D10A, MAPK4, SLC6A8, SLITRK5, PLCL2, ECHS1, CYP11A1, HMGCS2, ID1, TUBB2B, KLHDC9, DPEP2, PLA2G2A, PIRT, TLR3, CPT2, SFRP5, LIMS2, TCF21, FGFR1, DCLK1, AVPI1, SDHA, NRAP, TENT5B, MICOS10, SCN7A, UGT1A4, CLEC3B, NPY4R2, RHBDL2, EPB41L3, GRIA1, SPAG8, PAQR5, DPT, MUSK, REEP2, CMBL, SGK1, NDUFS8, MT3, STIM1, SNUPN, RAB19, SCGB2A1, ACACB, PPARGC1A, C1orf21, BRINP3, PCDH11Y, SLC9A1, TMEM220, C19orf38, SELENBP1, TMEM80, BMERB1, BOLA1, PPP2CB, SPECC1L, STMN2, OGN, BLOC1S1, SEMA3B, LY6H, GGTA1, OLFML2A, ASPA, VSIR, MPND, RGS13, PLCE1, FAS, PCSK5, DOK2, WSCD1, RHEX, PDLIM2, POLR3H, KIT, RIMKLA, CCDC106, JDP2, NCAM1, GIPC1, TMIE, NDUFS5, HBA2, ATP5PB, RUNDC3B, COL4A5, MRPS11, STARD8, SLC6A19, ENPP6, SLC9A9, PPP2R2B, NSG1, MT1M, NDUFV1, FCGBP, TMEM200B, SPPL2A, CHGB, DMRTA1, RAB1B, PLA2G5, ADGRL3, CCL5, HRCT1, KCNQ5, COX5B, PPARGC1B, RERGL, TMEM132C, CTNND2, GPR137, CTNNA2, MGST3, GP2, FMN2, SNCA, GPR55, LAX1, TTC3, MOV10, VPS18, FABP1, NAT2, CLIP4, CFD, ACP2, CCL15, KLRC1, CGRRF1, PCOLCE2, BMX, ZNF219, ZNF334, VAMP2, LTC4S, LUZP2, CRABP1, SRRM5, COLGALT2, CHMP6, NKX2-2, FGF9, FXYD6-FXYD2, JPH2, RTL5, PCSK1N, PPP1R12B, NRN1, ABCD2, TIAM1, GRIK3, PDE11A, PHYHD1, MT1X, IFT43, LILRB5, SLC44A4, SCNN1B, TSPAN1, ACO2, ISG20, CP, ETHE1, SERPINA3, TCN2, NKX2-3, HEPACAM, NDE1, ABCA6, PPP1R12C, OTOP2, VSTM2A, ADAMTS15, TMEM132B, USP51, CHODL, PDCD4, ADH1B, BEND5, APBB1, CCBE1, SH2D6, PRPH, HBB, SVEP1, ADTRP, NRG1, KCNF1, CCR2, CAND2, FBXO8, ZNF671, COL14A1, STING1, KCNK3, UBE2QL1, RNF152, DECR1, GSTZ1, PAPPA2, MSRB2, AKAP19, CORO2B, C11orf86, ARHGAP10, PTN, B3GALT5, IL11RA, COX7A1, CPM, RAB27A, CASP5, CRYBA2, FAM149A, SH2D7, PMVK, SOSTDC1, CDH19, MADCAM1, TGFBR3, KLRB1, SURF1, SPTBN4, XKR4, MRPL35, CERS4, FRRS1, KCNG2, SRI, ENDOD1, SLC66A2, LSM10, MAOA, NBPF1, CELF6, FNBP1, TNFRSF13B, NEDD4L, HOXD12, PKHD1L1, TAFA2, SPMIP6, SLC25A48, TBC1D1, HOXD9, RBPMS2, MRPL24, IGL, CPLX2, PDE1B, PEX11A, LGALS9B, TIPE3, TPH1, EMILIN3, DISP2, AMPD1, CPNE5, CARNS1, UGT1A8, CLIC6, SOX10, KLHDC1, CERK, ATP5PO, SDK1, SNF8, BCL2, MRPL41, S100B, ANTXR2, JAM2, KCNN3, VIP, PPP1R14D, SLC28A2, VIPR2, BMP5, CD74, SLC17A7, DEFB1, ATP5F1D, MT1H, CNR1, TDP2, POU2AF1, ABHD14A, LOC105376722, PAPSS2, FHL1, SLC25A12, C3, NKG7, NXPE4, TPSAB1, PTGDR, SLC25A11, COQ9, STMN4, SLC47A1, ADORA3, PRDM8, UQCRQ, POLE4, ADAMTS8, GPR162, CASP1, LRFN2, KIF19, GSTM1, C7, MRPL40, BLK, C22orf39, METTL24, TP53I3, MPZ, CCL21, INAFM2, VDAC3, ACADM, ACSM5, LGI1, STAP1, CADM4, LOXL4, CEND1, FBLN1, MYL6, HIPK4, LIMD2, RPS19BP1, GLDN, TUBAL3, FGFBP2, DUSP26, MAPDA, FHOD3, SMAP2, TMEM100, PYY, CPA3, ZDHHC22, HIGD2A, VSIG2, PEX39, HHEX, NSG2, DDO, LAMTOR4, ATP5PF, MAP6, BAALC, NFKBIA, NTRK2, APBB1IP, TFCP2L1, ATP1A3, SLC2A4, RTL8C, LRRTM1, CKB, FGF2, CHP1, SMPDL3A, TNFSF12-TNFSF13, KANK2, UGP2, HLA-DRB5, SLCO1C1, FCRL2, GPM6B, NDUFA8, UGT1A10, ATP5PD, STAP2, IRF4, ITIH5, PDGFRA, SCG2, SPON1, KRT20, UQCRC1, FAM162A, ZNF428, GPR15, TXN2, TNFSF8, OTC, ITLN2, HDC, MUSTN1, MUL1, HLA-DRA, AOC3, TMEM253, ATCAY, PKD1L2, SLC4A4, HGD, MFAP5, TST, KBTBD12, CHKA, TRIM9, FEV, SH2B1, SLC60A1, PLPP3, CCDC159, RNF150, UGT1A1, ATP6V1G2, MTFR1L, GADD45G, CASR, PTK2B, GFRA3, RABAC1, CHP2, DPP6, DENND2A, PLA2G10, GLIPR2, PDE1C, TMEM240, NEFH, PDE6B, WLS, GCNT4, KIAA0408, HIRIP3, PPP1R1A, PDZRN3, RPS4Y1, SORBS2, CDK5R2, SYT5, ASB8, FCER1A, IGFBP6, MORF4L1, SULT1B1, ADIPOQ, GALR1, CARTPT, RET, PSD, SEMA4B, LSP1, PAMR1, PLCD4, C1QTNF12, SCPEP1, C1orf115, ANPEP, PRKN, ITM2A, CRTAC1, GSN, NDUFB8, FXYD6, MS4A7, CAVIN2, CLDN11, TSPYL5, CNTNAP3, ADRA1A, SUCLG1, PLPP7, RIPOR3, NDUFA13, CILP, PTX3, HLA-G, TTR, NR1H2, NEXMIF, ECI2, TPM1, NDUFA1, HLA-DPB1, CIMAP3, SGCE, HPGD, TRPV3, NGFR, ALKBH7, THAP7, ZAP70, SPAG7, OR51E2, HIF3A, HBA1, MAPK8IP2, CDC42EP5, COL2A1, ATP5F1B, CAPN13, NOVA1, ITGAL, NIBAN1, MZT2B, EMP3, PLEKHG4B, PTGIR, SH3BGR, TEX11, PMP22, TLR1, FBXL22, NTRK1, LYNX1, LPAR1, PLA2G2C, FKBP2, FAM177B, SIGLEC8, SYT1, DENND2B, ARNT2, SNX17, LGALS4, CRLF1, TMEM179, RAB9B, ASXL3, NTN1, CNTN1, SIVA1, HMGN3, FAM3D, ALDH1L1, P2RX1, NUGGC, SSTR2, PSCA, ZNF688, SYP, MYOM1, NME3, GPX3, CWH43, MEGF10, GPAT3, SLC26A2, FAM163B, L1CAM, APOBEC3F, CHL1, PEG3, SECTM1, ADH6, SSBP2, TOMM40L, CACNA1G, RIMS4, NKAIN3, KIAA0232, NPY, NDUFA2, IL6R, PRX, CPE, RIC3, EDN3, ARHGAP44, ISX, B3GALT1, PTCHD1, ALPI, NECAB1, CLIP3, ETFDH, CITED2, PTGS1, PRRG3, CELF4, CASQ2, BTNL8, LY9, RNF5, TTYH1, NDUFS6, CHADL, PRKAR2B, FCER2, MOB2, GGTLC2, HSPB8, HMGCL, SPOCK2, HSD17B2, TAGLN, DLD, GPM6A, LOC102723407, AKR1B1, PLEKHO1, ENTPD8, C11orf21, PCSK7, SYNGR1, GALNT15, AKR1B10, NDUFB7, GNAI1, COL4A6, MRC1, GSTM4, TNS1, ANKRD33B, TMEM37, GABARAP, CACNA1A, TARP, ECH1, TMT1A, SHISAL1, TMEM156, SPEG, RND2, TMIGD2, P3H2, HACD4, KLF4, UQCRFS1, TRARG1, CD36, ZDHHC14, MAL, DNAJC4, MYL9, ALKAL2, TF, CRYM, KLK12, GPRASP2, B4GALNT2, REM1, CFH, CAV1, PACSIN1, CD209, ST8SIA1, RPS6KA1, SCN4B, RNF112, HPGDS, QSOX1, PTGDS, FLT3, SERINC4, MYOCD, CYP2B6, TADA2B, CYS1, ILK, KRT222, CDH22, MRPS7, ZNF536, LRCH2, ITGA8, PINK1, CRAT, MSRA, ATP6V0D2, LOC100652777, ECE1, SVIL, NXPE1, TMEM72, RAB38, FGF13, P2RY1, IQSEC2, NEO1, CCDC152, SLC16A14, CEBPD, DHRS9, CRISPLD2, SGCA, HCST, C1QTNF7, CD177, SNAP25, NDUFS7, POPDC1, NRXN1, CNN1, LCN15, MPPED2, ATP5MC1, TMEM130, AR, MICALL1, CD14, SCGN, CD79B, ELAPOR2, KAT2B, INAFM1, SLC15A2, DNAL4, C22orf15, DNER, TTC38, CRELD2, ABI3BP, CEACAM7, ALDH1A2, C12orf57, HSPB2, TMEM38A, PLPP1, ATL1, BMP2, TGFB1I1, CYP21A2, TXLNB, MARCHF2, RBFOX1, SEMA3D, LCN10, DOCK3, TNXB, TXNIP, PLCD1, AK1, MPP2, GIPC2, SLC9A2, SYNM, GSTA1, PTPRZ1, TMSB4Y, XDH, CMTM5, CTSF, NDRG2, GNG7, EPHA6, ROGDI, CELF2, ECRG4, GLOD5, SNAI3, EVX2, UNC5C, NANS, TMEM9B, PTGER1, CES1, KHDC4, GZMA, GPA33, UBL7, NDUFB6, FLYWCH2, RRAD, NLRX1, MPP1, FBLIM1, FOXF2, SCARA3, APOBEC3G, NCKAP1L, PNOC, DMAP1, SELENOP, KCTD1, LEFTY2, C1QA, CD27, IGLL5, ATOH8, ADD1, GLTP, PDE7B, EGF, SLC22A17, ZG16, PLD4, SST, UST, FAM117A, APLP1, AKAP7, MAPK10, CD1D, BLVRA, GSG1L, TPSD1, FCRL5, MAP4K1, SELENOS, JCHAIN, LGI4, ENTREP1, HAPLN1, CHRDL1, NEURL1B, ADHFE1, COL4A4, FH, MEIS2, RIN3, SLC25A23, PELI3, TNFRSF1A, CCL18, CD99, TCEAL7, ADRB3, SMIM14, CDHR5, VWC2, TNFRSF17, OLFML3, KCNIP3, NACAD, SLC18A1, CLMP, GGT6, CTSW, BEST2, CD22, MOB3B, COXFA4L3, CDIP1, GSTM3, ABCA9, MESP1, ALDH6A1, AURKAIP1, ANK2, ANKRD35, PLAC8, TMEM151B, ANO5, TTLL6, ARPIN-AP3S2, SEPTIN1, PTGR1, PI16, SCARA5, CBX7, DCN, CIB1, CTSO, GIMAP5, PPM1K, NEU4, INA, STUM, CXCL14, PGR, CALY, MOCS1, GTF2A2, SLCO4C1, MEI1, FXYD1, CALM3, FBLN2, P2RY12, NIPAL4, EHD1, DHDDS, TMEM59L, EPHA7, CLIC5, ZNF358, POU3F3, SLC25A4, KIAA0513, CLEC10A, PKIB, KLHL34, TMCC3, FAM43A, LITAF, IL16, ACOT1, RASL12, HSPB6, GPT, ACOT2, TBC1D10C, SMIM20, LDOC1, TMEM254, NTF3, ADH1C, PLP1, RAP1A, NMNAT2, GIMAP1-GIMAP5, TUBB2A, PRKACB, B4GAT1, ARHGAP15, MZB1, LOC102724250, UGT1A9, ANGPTL7, ASAP3, NDUFS4, MRPL34, ECSIT, PLIN4, PPA2, VWA5B2, PCSK2, CD63, RBM20, SCAMP2, TMEM35B, NEGR1, NDUFS3, HOXD1, KIRREL3, DGLUCY, GAREM2, SYT4, ODAD2, GDPD2, MRPL46, CSF1R, CD79A, NPTN, PRRC2C, EHBP1L1, BEX5, NDUFA6, PID1, FBXW4, MB, FOXP2, NPR1, TCF7L1, ATPAF1, RASD2, TBX10, LDHD, COL13A1, BCHE, ARRB1, FLNA, MDH1, ELANE, MYL5, MUC4, GCNT2, NPY1R, CCDC80, EPB41L4A, CA4, MASP1, LAMTOR2, LRRN2, CDC14A, WNT9A, TSR3, ATP1A2, COLEC12, RELN, MYOT, NDUFB4, SELENOW, COX8A, RTN1, STYK1, EMB, SLC7A14, MSANTD1, MTCL3, SCG3, SPIB, NTRK3, ECHDC3, PGM1, ABCA10, ATP1B2, FIS1, TSPAN7, PRICKLE2, SORCS1, CPA6, RAB3B, PRDM16, SPINK2, TSPYL2, BIN1, AMN, EIF4E3, TNS2, CHGA, HLF, COX5A, RCAN2, SNCG, OLFM1, PHOX2A, KCNA3, SMIM32, HAGH, MYT1, PDE2A, KCNB1, SLC4A10, SLC30A10, SMARCD3, AHCYL2, KIF5C, EBI3, TEF, SCUBE2, NUPR1, FKBP8, HOXB13, UNC45A, CLCNKB, LMOD1, BBIP1, GCK, SORBS3, CSF1, SLIT3, TSC22D3, GCNT3, BMPER, TUBB4A, ING4, CCNJL, KLF9, ECI1, NELL2, CADM2, SRP14, CDC42EP4, ATG10, FLNC, SDCBP2, P2RY13, SYNGR3, RAB4B, FECH, PINLYP, CTSG, SFRP1, SCN9A, CYP4B1, COQ6, PTPRS, MAB21L1, UBL5, SYNPO2, TAGLN3, EVI2B, QDPR, MOB3A, PIGR, MAPK7, BARX2, PDZD4, PIN1, NBEA, HMCN2, PRELP, ATRNL1, VAMP8, MIPOL1, MOCS2, C3orf18, B4GALNT1, TIMP4, UBB, C16orf54, APOBR, CALM1, TMEM238L, MFAP4, SLAMF7, KANK4, CLDN8, GLP2R, LIAT1, IKZF3, RBP7, PRAC1, POPDC2, GSTM5, GABRB3, TSPAN4, SEC14L5, SORBS1, TMEFF2, CCDC85A, EPHB6, FMC1, ADCY5, ZNF423, JAML, MGAT5B, KLK3, SALL1, PPP1R14A, ST6GALNAC1, GALNT17, PRKCB, PKNOX2, GSTM2, GIMAP1, ZNF784, GSDMB, FEZ1, SMDT1, NTSR1, HPSE2, IP6K3, NDUFB10, ABCB1, CHMP2A, SRL, CCS, GNAZ, PALM, FOXA1, CIRBP, LRPAP1, PPP2R2C, MYOC, RCSD1, ST3GAL5, MEGF11, LRRC19, RELL1, CLTB, TTC6, TMIGD1, RARRES2, MS4A4A, S1PR4, GFRA1, UCK1, GNG2, SLC8A2, CD1C, VPS35L, AP3S2, C18orf32, MEP1A, KLK15, SLC6A7, SOX15, MATN2, CCN5, TMEM175, NDN, NDUFC1, NGB, FES

Column: 12672_2025_1989_MOESM2_ESM.xlsx-downregulated_RNAseq-GSE137327
Genes (1323): SPATA33, LMBRD1, RNF138, EPHX3, NOC2L, TPSAB1, MEX3A, NCF1, WDR54, FANCC, PLEKHF2, RNF146, RARG, FEZ2, TRIP10, SAA2, SLC7A1, CPNE1, MYL12B, PYCR3, MBNL1, SYBU, ACBD7, MDFI, MOGS, TRAF5, MAPK3, ANKRD9, PIP5K1B, CPEB3, MB21D2, PLOD1, AKTIP, RASSF3, TAOK3, GABARAPL1, PAFAH1B1, FGF14, DKK4, H3C6, CPT1A, ETFDH, BCAR3, RRP1B, TMEM127, UBA7, STX12, ALDH3B2, RXRA, ERCC2, DLEC1, SPINT1, CFL2, BPNT1, SEC16B, ZNF546, C2, ZNF823, METRNL, MIDN, RASSF6, NME9, KLHL6, SQOR, ASCL5, YTHDF3, TLCD1, NMT2, SLMAP, P3H1, BBLN, BCL10, CAD, XRN1, MSH5, MIDEAS, CDC42SE2, MICAL3, PPP2R1B, SCARB2, RAB4B, SNAP29, EEF2K, PLEKHG4, MSLN, TKT, ATP13A1, GPR37L1, ANO1, WDR72, SLC71A2, AMY2B, DDIT4, PRSS3, ESM1, ZNF24, SPNS3, TCOF1, NECTIN4, SPDYE3, STRA6, FZD9, ULK3, GCOM1, RHCG, PTK7, SERF1A, EGFR, SLC20A2, ATP6V0D1, FOLH1, MYBBP1A, SLC35D1, ARHGAP17, CPNE7, EML4, ZC3HAV1L, RBP1, NECTIN1, PITRM1, CFAP20DC, PRR5L, TTLL4, DDX51, EHMT2, PXK, TPMT, STAG3, APC, KCNC3, ZNF239, CEBPD, ATL1, TCF7L2, SLC2A1, CAMKK1, AAK1, CHAC1, CTDSP2, HNRNPD, DNAAF11, HSH2D, SEMA4D, FRMD4B, IL1RN, LZTS1, PROSER1, CLN5, ARRB1, TCERG1, SLC11A2, SLC17A5, SEPHS2, B4GALT1, TMEM243, GIMAP1-GIMAP5, ASB8, PARP9, FHIP1B, KLC3, CGREF1, ZBTB12, SERTAD3, EZH1, PSMG4, MON2, WDR86, NAT9, AMPD2, PUS1, CDAN1, BTG1, NACC2, NOTUM, MSX1, MOSPD3, SAR1B, HERC3, STIM1, GPCPD1, CCAR1, GANAB, BAHD1, GTF2IRD1, ACAT1, SYMPK, ZNF597, WLS, MARCHF3, TESPA1, CD7, NCOA1, PDLIM2, IFT70A, GP1BA, GFER, DNAJB4, MTMR4, VAMP1, STK17A, CCL15, B3GNT5, CALCOCO2, PGGT1B, KLF2, ANGPT2, ADPRM, SNX9, IL20RA, CEP164, TSLIG3A, BICDL2, ZC3H12D, OXGR1, EPHB2, TYW1, GPX2, C21orf58, RTN1, FAM13B, ZNF821, VDR, VEGFA, KCNJ14, CMTM8, PLEKHA7, SH3BP4, PKP4, NRN1, ASCL2, PTP4A1, DNMT3B, EVPL, C3orf18, WDR7, HCFC2, ABHD6, RNF13, NUBPL, FOXO4, IDO1, MYCL, PBDC1, LMTK3, HUS1, MED24, EPHA1, HAGH, SMIM22, TMEM39B, ATAD3A, PGGHG, ZMIZ2, GNG2, PTPN12, BCL11B, NR0B2, FBXO8, KIAA0930, SCP2, TNFAIP3, RTL10, IDNK, PCSK1, GIMAP5, CHMP2A, ZFP36, GJB3, TMEM217, TBC1D16, KRCC1, SP100, ZNG1B, PPP1R13L, MMUT, PEX19, GNL2, TARBP1, FAM43A, HROB, GRIP2, GFOD1, MYD88, DDX11, RCSD1, WWP2, NT5C2, PTEN, EPHB3, BKGD, CXCL1, SHOC2, ARMH1, PHYKPL, EPAS1, ASPRV1, DARS1, SLC25A12, HSPH1, SULT2B1, FJX1, RANBP17, NKX6-2, TNFRSF1A, RC3H1, TSPEAR, PRNP, DCAF11, ERBIN, DKC1, KRAS, INKA2, RAB23, GPD1L, RAVER2, BROX, ITGBL1, ANKH, HEATR5A, UBE3D, SBDS, PYGL, CCL2, FASN, ANXA3, PELP1, PF4, PYCR1, NIT1, BCL2L11, WDR4, NBEAL2, AP1S2, LAMTOR3, TRIM38, TMUB2, TNFSF15, MPPE1, MOB3B, PPP1R12C, ATAD3B, NUTM2E, HYOU1, SRPRA, NUDT16, CPEB2, PDE10A, ZNF101, TBCD, SAP30L, NRIP2, TNNT1, CLUH, ZDHHC7, KRT17, SWT1, TBC1D1, GINM1, RRP9, RPL36A, DCUN1D4, MAP1LC3B, TATDN2, IMPDH2, RUNX1, PRDX5, YPEL5, PDCD11, TFR2, GBA2, SPTBN2, PTTG1IP, TRMT61A, KCNE3, IMPDH1, ERFE, SLC4A11, EFCAB5, ZFP69B, GABRD, CDH24, DAB2, TBC1D10C, PLEKHM3, CIT, ZNF598, PABPC1L, RTEL1, CHID1, SCG5, ARRDC5, PDE8A, RAB27A, ITPA, PHYH, STEAP2, MFRP, DNAJC10, ITM2B, CERK, SLC2A9, MT-ND3, GRAMD1B, SLC25A42, PPP1CB, MAP4K1, SMYD5, FAM110A, HYAL1, HNRNPA3, NAA35, ADGRG3, ABCD3, NPM2, E2F3, USP15, SNAPC4, MINAR1, NOS3, OTUB2, LRP8, ZNF564, XYLT2, FSIP1, SRM, IFNGR2, MINDY1, PIK3C3, RBM15B, MIEF2, SCARA3, CSRNP1, CHMP2B, BACE2, UAP1, SMKR1, NAP1L5, PRKDC, SIM2, CUL7, SH3BGR, SLC52A2, SF3A2, GKAP1, BYSL, ABTB2, CARMIL3, ZBTB9, TMC6, CPXM1, PYGB, PDZK1IP1, SAMD14, U2AF1L4, S100A1, COL1A1, CA8, AMPD3, FBXO41, TMEM158, CHD7, RNF24, CYTH1, PHOSPHO2, CCDC17, PDIA5, BSG, GHITM, C22orf39, PODNL1, IL6ST, CDKN2A, CDC42EP4, LITAF, ACO2, GTF2F2, BTBD3, NEDD9, ADD1, CHMP5, FNDC8, MTM1, TMEM54, SUN2, HK2, ARMCX6, DHCR7, DVL1, AGRN, MACC1, GRIN2D, CLIC2, TOP1MT, SERINC1, MYO1D, SPMIP11, ZNF57, NDUFAF3, ZFAND2B, SPATS2L, RTN4RL2, R3HCC1L, OXTR, EIF2B5, PTGES2, DENND1C, TMEM45B, TICAM1, SIRT7, ECE1, BGN, DMXL2, ISG20, LINS1, TP53I11, NDUFB1, SCYL3, DUSP2, USP30, DLL4, REN, CAPN5, WBP2, RNF113A, MATN3, LARP1, FOSL2, DPAGT1, NT5C3A, ACVR2A, VAMP8, DPYD, DHRS2, SYTL1, FCHO1, ARPIN-AP3S2, SERINC2, LARGE1, BMS1, ADAM19, FBXL20, SLC46A3, FAM120AOS, PLXNA1, TNFRSF6B, PTPRO, LRRFIP2, E2F8, C2CD4B, MIIP, KBTBD11, MTFR1L, CORO1A, LMNB2, CAPN10, C6orf136, ECHDC2, IQANK1, HPDL, ENPP1, GIT1, LIN54, C2orf72, WASHC2C, ABCA12, NOSTRIN, ABHD5, TMEM200B, METTL4, KAT2A, SOX13, CCR2, RAP1B, KLK11, LPCAT1, MIER1, BOP1, LGALS3, SLC4A2, FAM3B, THEM6, CARD6, PRR13, SLC9A1, TMEM184B, YJEFN3, GOLGA1, TRIM25, NPTN, SF3B3, FGFR4, SH3PXD2B, OAF, CLIC3, TGS1, TSC22D3, RCC2, REG3A, GCN1, BNIP2, EPC1, GAS2L3, CHPF, FNDC10, TPK1, PTPRJ, CCDC170, CD82, PTPN9, GTPBP4, PEX11A, EIF4G1, GALNT6, FCMR, ZNF488, SORD, LYPD3, FBLIM1, ACAN, PNPLA2, RAD52, FANCF, SERPINF2, ZNF688, DYRK2, GPR137C, INO80B, DUSP4, CASD1, VPS37B, SLF2, RNF103, GSKIP, C1orf21, ENPP5, SP5, ARHGEF19, LEKR1, OPTN, CD37, MTF1, KIF13B, TPSB2, ITFG1, SLC25A25, ANTXR2, NEU3, HDLBP, CEP15, TP53INP1, DUSP7, GAB1, ARL8A, CRYBG3, TTC9, VPS4B, SLC19A1, CREBRF, LZTS3, DNAH5, NR2F6, TASP1, ZNF185, TNFRSF10B, MYL12A, TLE4, MGST3, SLC16A4, TMEM74B, FOXP4, BCS1L, SLC7A5, TRAFD1, LGALSL, GABBR1, POM121, MMP1, MOB3C, TPTEP2-CSNK1E, CFLAR, IRF2BP2, ZNF579, VPS26C, CLEC2D, HILPDA, JPH1, CCN6, DAZAP2, DHX58, CYB561A3, STC1, KLK6, LCN2, TGFBRAP1, MSX2, WASL, NCKIPSD, RHOC, FBRSL1, PLEKHO1, ASPHD1, ANKRD13A, CHMP6, POGK, SP110, PIGS, STPG1, ANGPTL6, KRT86, PPRC1, NFE2L1, GPR108, ETFBKMT, FEM1B, PGF, PLA2G4C, ZNF703, RRP1, SCD, HECA, ZNF287, TMEM92, GRAMD4, RPP25, EEFSEC, TBC1D10A, MAN1A1, ACTR5, B3GALT6, FUBP1, SNRK, PLPP3, MARCHF2, CALML4, GBA1, SIDT1, NEB, CFI, SLC44A4, UGDH, HNF4G, SOX4, RARA, TMEM140, GTPBP1, GRHL3, TMEM185B, SNX24, TSC22D1, PPP1R12A, ETS2, INPP5A, ZNF485, PPM1J, ITPRIPL2, MAP3K10, PPP2CB, NT5DC2, ATP2B1, BRAT1, CASZ1, TMEM150A, SCAMP2, PLPP1, C1QTNF5, ASB7, CYB5R2, PSEN2, MTHFD1, RPL36A-HNRNPH2, TNIP1, C2orf81, ZNRF1, PDCD6IP, TMCO1, IRF7, CYLD, EIF5B, CAMK2G, CKAP5, LYZ, SAMD9L, FKBP5, MAPK15, NIPAL1, RASL11B, CIRBP, TMEM143, ETNK1, N4BP1, CELSR3, GNG12, ATF7IP2, AKAP9, ABCC10, SAP30BP, PLIN3, CRADD, SPAG4, ZSWIM4, ABCB4, ATG4D, GABRB2, ACAD9, PACSIN2, XPO5, DIO2, NMNAT1, QSOX2, STX6, CDK3, ARMH3, DSTN, COXFA4L2, PTPN23, CTSZ, ZFAND6, ZNF440, SLC1A4, LIMA1, MTARC2, TNS2, CNIH4, CRAT, ANP32B, JOSD1, FNIP2, DHDDS, HECTD3, UPP1, CPSF6, LRP10, SLC38A5, LRRC61, SP6, RBM12B, TIMP1, TSSK3, DCST2, LIMK1, SLC5A6, MCL1, IFI35, EGLN1, DMKN, BAIAP2L2, IQGAP2, SH2B1, OTUD1, CXXC5, CEP126, CYP2W1, BMF, ZW10, RAB9A, DISC1, FSD1, SHROOM3, BIRC2, CNNM4, TNFRSF11B, UBAP2, CDC42BPA, FGD4, KREMEN2, PRX, GRIN2B, ATAD3C, SERPINB9, RPP40, ZNF75A, RAD9B, PTBP2, UCP2, GAR1, PIAS1, RAB30, HSD17B11, SAA2-SAA4, CHKA, ZNF784, CCNDBP1, ZNF684, TMEM47, PPM1A, CCND2, LIPG, LRFN4, TIGD6, PDXP, TMEM154, ARHGDIB, DTNB, RCAN3, HDHD2, GSTP1, MVP, PECR, CYP3A5, FKBP10, LGR4, RASAL2, MAGI1, BTD, GNAL, TRIM28, INPP5D, TESMIN, KLK4, ZNF324B, CRY2, TMEM59, STRN3, FGFRL1, GCLM, NUCLEOLIN, ZNF383, SLCO1B3, GGACT, KRT6B, BUD23, CSRP1, PROSER2, SOCS2, BTG2, CHP1, ACAA1, LOXL2, FOXD1, USF1, TJP1, PRSS22, SLC10A5, IVNS1ABP, SLC35G1, C4orf33, FDXACB1, ATOSB, TMEM214, CTSF, SLC47A1, RNF183, SPRY4, INTS6L, CCL20, KRT15, DHX37, CEP72, C1orf226, PSME4, SHD, PTPRF, GOLGA7B, RCCD1, POLR1A, HMGB3, PPP3CB, RNF19A, TBC1D9, H2AC6, G6PD, ALOX5, DXO, MYL6, WBP1L, ERP27, GIMAP7, PGM2L1, CALM1, ZYG11B, H4C15, CNNM2, TRAPPC8, L1TD1, MGAT4A, HDGF, TRIM29, TMEM120A, AGAP3, MAP3K14, MPND, SLC35E4, IL1RAP, KLHDC8B, CDH17, SLC2A8, RNF11, DAGLA, H4C14, SMOX, PABPC4, ZCCHC10, SLC6A6, RGPD2, MOV10, EGLN2, KCTD9, PRR36, CCDC50, IPO4, PALS1, EEF1AKMT1, PPM1D, RBM28, CIMIP2C, SMPD4, PLCG2, LRRC8E, EMILIN3, NOS2, TMPRSS13, LGR6, SRSF5, ATG9B, NR1H2, SOCS6, NPHP4, ZDHHC9, TMBIM1, ELFN2, CFP, CRYZL2P-SEC16B, TRPM2, IST1, SEPTIN1, XNDC1N, RND3, BMP7, KIAA0232, TELO2, RDM1, MARCKS, HENMT1, MPI, GRHL1, AP3S2, TNNI3, EIF3CL, RRP12, TRIM10, ATP6V1C2, SMAD7, ODF2, CLDN7, ITGA6, TMEM67, F5, TMBIM4, FGD2, FAM114A1, CARMIL2, ZCCHC2, ATP6V1D, PJA2, PRKAB2, MPC1, ABHD17C, SLC25A29, OSBP2, RBM23, ANKRD44, ACSBG1, CAP2, ZNF175, CPSF1, PLSCR3, WDR74, ANKS1B, CYP4V2, OAS1, APPBP2, GUCD1, NEK7, CCL24, ACBD4, REEP6, RHPN1, RNF185, EHBP1L1, KLF6, PTP4A3, EEF1AKMT3, TDRD7, SLC12A2, GRINA, WFDC1, EXOC3L2, MEN1, GSDMA, ZNF408, ADAT2, PPP1R2B, NTMT1, IL16, PODXL, HGH1, EPS8, WDR5, PABPC3, SHFL, KIF21B, FPGS, SLC16A13, PMM1, RHBDF2, IL4R, GABARAPL2, SYF2, IFFO2, GATD1, TRAF3IP3, FANK1, HSBP1L1, NBR1, PALM3, ARL6IP5, TCN2, DOCK6, NSUN3, MMP24, GNA13, LPIN2, RRAGC, GARIN1A, CLRN3, DHX34, KLC4, ZAR1, NHEJ1, S100A11, CLDN14, GDE1, MAX, SLC35D3, CFAP184, RNF14, CGRRF1, VAPA, MAGI3, TPRG1L, KLHL20, MTMR9, TMTC4, NAA80, GNA15, CFAP92, PODXL2, BTBD9, MSL3B, AURKC, SMAD4, EIF3C, CEP19, CNKSR3, CNPY3, SLC25A44, IL23A, SEMA3F, DNAJC15, ADGRE2, DGKZ, AVPI1, ZNF526, P2RX5, RBM47, C18orf32, ELMOD3, PPTC7, GALNT12, ZNF202, IL17D, CRYBB3, RAP1A, RPS6KL1, STAG1, GNAQ, RRS1, SPINDOC, IGSF21, NRCAM, FAM161B, CCNI2, TTYH3, BMAL1, TPRN, CNTN4, ELAPOR1, DOLPP1, OSTM1, ANKS6, SHISA2, TMEM170A, ALG8, ZBTB22, HSF1, HPCA, IDH3A, DYNC1LI2, DOK4, MCF2L2, BTK, MT-ATP6, SARS2, WIPF2, SNX1, ICA1, MAST2, EIF3B, SECISBP2L, MT-CO2, MLXIPL, LTBP4, DUS1L, CPT2, CHTF18, NUP188, ITPKB, LSMEM2, DIS3L2, RNASET2, ACSF2, NFIB, NOP58, MEF2D, SPNS2, NSUN5, GIN1, IFIH1, FGD6, CP, SERTAD1, JUND, MRPL50, GRAMD1A, UBR2, DOLK, PRKD2, REM1, UBQLN4, SLC35D2, CCND3, ARL4A, RPS6KA4, CD27, LETM1, OCEL1, SH3KBP1, PLXDC1, CLSTN1, GNAI1, CAB39, RANGAP1, JAML, PARP12, COL5A1, CCDC107, SMARCC1, TMEM273, LYST, RTKN, PPM1L, RSBN1, NAT10, AMFR, GIPC1, MOB2, IFIT5, CXCL5, ATIC, RIPK1, AGTRAP, FLCN, MSTO1, TMEM201, DGKA, KTN1, PPP2R5A, AXIN2, CYSLTR1, FSD2, FAM222A, MAPK7, FAM8A1, BIRC3, FBXL3, PIK3CD, PADI1, GON7, IRF6, IKZF3, DNAJB14, SH3BP1, WNT5B, CHMP1B, DDX54, CEP85L, SLC12A8, ARSA, INPP5K, CILP2, HYCC2, RECQL4, SLU7, STK17B, PRMT7, NRM, RCN1, SEPTIN10, CD48, TACSTD2, PDZD8, C1orf74, TRAPPC14, WDR90, SMYD3, AMPH, TMEM216, PPP1R14B, SLC7A8, EIF4EBP2, CAMKMT, CSNK1E, ALG3

Column: 12672_2025_1989_MOESM2_ESM.xlsx-downregulated_RNAseq-GSE72820
Genes (184): DUS4L, EHD2, GDPD1, SCGN, RGMA, TNC, LRRC31, DACT3, SEMA3D, FLNC, ABRAXAS1, ASB2, SDS, SPIN4, REP15, FRAS1, AASDHPPT, NRROS, RBPMS2, CFAP97, TPSG1, NFKB2, TOX2, TIPE3, SLC2A6, PALM2AKAP2, LDOC1, CD248, ANGPT1, LMOD1, RSAD2, HLA-DRA, IRF2BP2, NT5DC1, GZMA, ZNF770, MCF2L, TCFL5, SPI1, ADCY5, CNN1, FER1L6, DAAM2, CFH, INSL5, POC1B, LDB3, HSPB7, HS2ST1, LIMS2, IFI30, P2RY8, LTBP4, PTGS1, GLI3, TCEAL3, CREB3L3, CTSW, DEGS2, CARD11, ADAMDEC1, COL2A1, TBX10, UCN3, NR4A3, ZEB2, LOC102724428, TMEM123, SLC39A6, COL11A2, DEPTOR, RGS9, ZNF165, CP, DNASE1L3, RNF144B, ADAMTSL3, TMEM229B, CD177, TSPAN12, CD86, IL1B, HSPB6, NTN1, RRAD, HOPX, APOE, C11orf96, MYL9, HOXD9, CCDC90B, GIMAP6, SELENOM, EBI3, PAK3, CORO1A, B4GALT6, GPR15, RGS2, APIP, CBX8, VSTM4, TMEM35A, ALPL, HSPB8, P2RY10, PTGIS, RCN2, PDE2A, BBS2, ALG10B, RIC3, MBTPS2, RAB7B, PRICKLE1, WFDC2, TMEM243, BCAT1, COL14A1, ANKRD46, IQCJ-SCHIP1, COX18, LYRM9, ARL14, N4BP3, SIK1, RNF34, FAM107A, ZNF385A, SYTL5, CD46, ACP5, SPEG, VIT, RGS1, APBB1, HLA-DQB2, CCL23, PIGK, RAB37, PRELP, CAPN9, HLA-DQA2, TGFBR2, PLAAT4, KIF5C, FHL1, WNT9A, RNF186, KCNMB1, KLRC1, RAB27A, ZNF277, FANCF, NR4A2, PCYOX1, COL8A2, TMTC4, ACTG2, SPDEF, GOLM2, GNAO1, WIPF1, PYY, JPH2, SYN1, BTF3L4, PCDH19, COX7A1, FLRT2, AMZ2, RARRES2, FAM20C, TMEM106B, CBX4, CD28, GZMM, NR4A1, SCG2, CCN1, CHADL, ANKRD33B, GREM2, MRGPRF
